Source: Rummagene, which extracts columns of genes from supplementary tables. Genes are given as human symbols even where the study used another organism, and not in the table's order.

Genes (6): ADRA2B, SLC6A3, TPH2, ANKK1, HTR2A, DRD2
Column: v1.xml-Table_2-Unnamed_2

Paper: PMC5737791
